Paper: PMC12424247
Gene lists read by software from the paper's tables and supplementary files (Rummagene). Names were converted to human gene symbols, whatever the organism studied; row order is not kept.

Column: mmc1.pdf-0-Gene
Genes (26): MGLL HDAC9 SYK FCGR2B B4GALT1 NINJ1 IL1B RELB HK1 SERPINF1 CASP1 TNFAIP3 PTGS1 MAPKAPK2 TIPE2 XCR1 CYBA VAMP8 CCR5 PLSCR1 BCL6 SOD1 PIK3AP1 IL6ST SELENOS SOCS3
